Paper: PMC10789494
Gene lists read by software from the paper's tables and supplementary files (Rummagene). Names were converted to human gene symbols, whatever the organism studied; row order is not kept.

Column: elife-84394-supp1.docx-2-Gene
Genes (8): CFDP1, HLA-DQA1, HLA-DQB3, HLA-DRB1, HLA-DRB5, PPFIBP2, TAP2, TSBP1

Column: elife-84394-data1.xlsx-Sheet2_SNP_and_gene_list-Sheet_2_SNP_and_gene_list_List_of_Candidate_genes_and_Candidate_SNPs_tested_in_this_study
Genes (121): ABCB1, AGMO, AKT1, ALOX5, APOE, ASAP1, BTNL2, C3, C6orf118, CARD8, CASP1, CCL17, CCL2, CCL3L1, CCL5, CCR2, CCR5, CD14, CD1A, CD209, CD40, CDH13, CISH, CLIC5, CR1, CTDSP1, CTLA4, CTR9, CTSZ, CXCL10, CXCL12, CXCL8, CYP2C19, CYP3A5, DEFB1, DEUP1, DYNLRB2, EREG, ERP44, ESRRB, FARP1, FCGR2A, FCGR3A, FOXP1, FUT1, GADL1, GBE1, HAUS6, HLA-DRB5, HP, HSP90AA1, HSPA1A, IFITM3, IFNG, IFNGR1, IGSF11, IL10RA, IL12RB1, IL17F, IL18, IL1B, IL1R1, IL2, IL4, IL6, IRF1, IRF8, IRGM, JAG1, KLHL36, LTA4H, LY96, MARCO, MBL2, MC3R, MCL1, MFN2, MICA, MIF, MMP1, MMP9, MRC1, MYD88, NAT1, NFKBIL1, NLRP2, NOD2, NOS2, NR1H3, OXR1, P2RX7, PACRG, PARD3B, PENK, PRKN, PTPN22, PTX3, RIC1, SFTPA1, SIGIRR, SLC11A1, SLC40A1, SP110, SPATA16, SRBD1, TAPBP, TCIRG1, TGFB1, TGM6, TIRAP, TLR1, TLR10, TLR2, TLR4, TLR6, TLR9, TMEFF2, TNF, TNFRSF1B, TST, VDR

Column: elife-84394-data1.xlsx-Sheet_10_Candidate_Gene_Africa-Unnamed_19
Genes (8): C6orf118, EBF1, ERP44, JAG1, NOS2, OXR1, P2RX7, PTPN22
